Paper: PMC12150571
Gene lists read by software from the paper's tables and supplementary files (Rummagene). Names were converted to human gene symbols, whatever the organism studied; row order is not kept.

Column: 12860_2025_Article_543.nxml-Table_3-Unnamed_0
Genes (5): OGT, GFPT2, NAGK, OGA, GFPT1
